Paper: PMC5295186
Gene lists read by software from the paper's tables and supplementary files (Rummagene). Names were converted to human gene symbols, whatever the organism studied; row order is not kept.

Column: 13073_2017_403_MOESM3_ESM.xlsx-Sheet1-Unnamed_0
Genes (5): TTR, RYR2, ABCC9, MYH7, PRKAG2

Column: 13073_2017_403_MOESM2_ESM.xlsx-Sheet1-Gene
Genes (26): DNAH5, BRIP1, DNAI2, BRCA2, SPINK1, RAD50, DNAAF3, DNAH11, CFAP298, DRC1, NBN, TRDN, MUTYH, DNAAF1, KCNQ1, MSH6, KCNH2, BRCA1, CHEK2, RSPH1, PKP2, CCDC40, BLM, DNAI1, PALB2, DRC2

Column: 13073_2017_403_MOESM4_ESM.xlsx-Sheet1-Gene
Genes (79): NF1, MRE11, KCNQ1, DNAAF4, MSH2, MSH6, DNAL1, MEN1, DNAAF19, RAD50, MYBPC3, KCNE1, DNAH11, CCDC40, TP53, PMS2, ODAD3, CHEK2, PLN, KCNH2, BRIP1, PTCH1, CASQ2, CFAP298, PKP2, CCDC39, MLH1, DNAAF2, CACNA1C, ODAD1, FHL1, SCN5A, DNAAF1, ODAD2, CTRC, DRC1, SPINK1, DSP, BAG3, NBN, RSPH1, BLM, RAD51C, PTEN, LAMP2, BRCA2, DNAAF3, BARD1, DNAI1, DES, CCNO, ATM, CDH1, LMNA, BMPR1A, NKX2-5, DNAH5, JUP, STK11, SPAG1, RSPH4A, EPCAM, BRCA1, HCN4, SMAD4, PALB2, DNAI2, ZMYND10, RPGR, FANCC, VHL, DSG2, MUTYH, CDKN2A, RSPH9, DSC2, APC, DRC2, TRDN
